Gene lists read by software from the paper's tables and supplementary files (Rummagene). Names were converted to human gene symbols, whatever the organism studied; row order is not kept.

Genes (10): LAMA3, LDHA, LY6S, MCM5, MCM6, PCNA, PKM, POU5F1, SLC2A1, ZHX2
Column: 13287_2025_Article_4822.nxml-Table_1-Primer_names

Paper: PMC12870250
